Paper: PMC4564800
Source: Rummagene, which extracts columns of genes from supplementary tables. Genes are given as human symbols even where the study used another organism, and not in the table's order.

Column: srep13970.nxml--States
Caption: an absorption peak approximately 600 nm arises from the action of the BT molecule. **Table 1**  Selected electronic transition energies (eV) and corresponding oscillator strengths (f), main compositions and CI coefficients of the BT: PC61BM blendS1S2S3S4S5S6S7S8S9S10S11S12S13S14S15S16S17S18S19S20S21S22S23S24S25S26S27S28S29S30
Genes (18): FAU PSMD1 RPS13 RPS15 RPS16 RPS17 RPS18 RPS19 RPS20 RPS21 RPS23 RPS24 RPS25 RPS26 RPS27 RPS28 RPS29 RPS5
